Paper: PMC9461145
Source: Rummagene, which extracts columns of genes from supplementary tables. Genes are given as human symbols even where the study used another organism, and not in the table's order.

Column: Table2.XLSX-Sheet1-Gene
Caption: Click here for additional data file
Genes (43): ACSL1, ACSL4, AHCY, ALYREF, ANXA1, ASNS, ATF3, CAPG, CASP8, CD44, CD82, CTSB, EIF2S1, ERH, G6PD, GABARAPL1, GCH1, HDDC3, HIF1A, HILPDA, HMOX1, HNRNPA1, HNRNPA3, IL6, LAMP2, NAP1L1, PDIA4, PLIN2, PSAT1, PTBP1, RIPK1, RPL7, SAT1, SIRT3, SLC3A2, SNRPA, SRC, TGFB1, TNF, TP53, ULK1, XBP1, YWHAZ

Column: Table1.XLSX-up-IGFBP2; Table1.XLSX-up-IGFBP2_1
Caption: Click here for additional data file
Genes (718): ABRACL, ACAP1, ACAT2, ACD, ACLY, ACSL4, ACSL5, ACTA2, ACTG1, ACTN1, ACTR2, ADAM15, ADAMTS1, ADCY3, ADCYAP1R1, ADSS2, AGA, AHCY, AIF1, ALDH18A1, ALDH1A2, ALOX5AP, ALYREF, ANGPTL4, ANKRD44, ANP32E, ANPEP, ANXA1, ANXA4, AP3S1, APBB1IP, APOE, APPL1, AQP4, ARF4, ARG1, ARHGAP25, ARHGAP30, ARHGDIA, ARHGDIB, ARK2C, ARL11, ARPC1B, ARPC3, ARPC5, ASB9, ASGR2, ASIC5, ASNS, ASS1, ATF3, ATP13A2, ATP1B3, ATP6V0E1, ATP6V1A, ATP6V1B2, B3GALNT1, B4GALT1, B4GALT6, BAZ1A, BCAT1, BCL2L15, BCL9, BCLAF1, BICRA, BLVRA, BMP2, BRAT1, BRD2, BUD13, C1QTNF6, C3, C5AR1, CACNA1F, CADPS2, CALD1, CAMLG, CAP1, CAPG, CAPRIN1, CAPZA1, CASP1, CASP8, CBLB, CCL2, CCL27, CCL4, CCN2, CCNB1, CCR1, CCR2, CCR5, CCSAP, CD14, CD200, CD300A, CD38, CD44, CD52, CD53, CD82, CD86, CD8A, CD93, CDC123, CDC20, CDC42EP5, CDCA3, CDCA4, CDH11, CDK4, CDK5RAP3, CDKN3, CDR2, CEBPA, CELA1, CERS4, CERS6, CFP, CGREF1, CHAF1A, CHRNA5, CKAP4, CKS2, CLEC10A, CLEC11A, CMTM7, CNIH4, CNN2, CNOT4, CNP, CNTN5, COL18A1, COL1A1, COL1A2, COL4A1, COL5A1, COL5A2, COL8A1, COLEC12, COMMD7, CORO1A, CORO1C, COTL1, CPS1, CR1L, CRELD2, CRYBB2, CSF1R, CSRP1, CSTB, CTRC, CTSA, CTSB, CTSE, CTSL, CTSS, CTSZ, CXCL1, CYBA, CYFIP1, CYP1B1, CYRIB, DAB2, DCHS1, DDIAS, DDX39A, DEDD, DEPDC1, DERL2, DGAT2, DIAPH3, DNAAF1, DNAJB1, DNAJC3, DNASE2, DNPH1, DOCK8, DPM2, DRAM1, DRAM2, DRD1, DTX4, DUSP14, DUSP6, DYNLT1, ECE1, EDEM1, EDEM2, EFHD2, EGR1, EGR2, EIF2S1, ELFN2, ELK3, ELOA, ELOVL1, ELOVL6, EMB, EMP3, ENPP3, ERAP1, ERH, ERP29, ERRFI1, EVI2A, EXOSC1, EXT1, FABP5, FAM219B, FARSA, FBN1, FBXL6, FCER1G, FCGR2B, FCHSD2, FCRL6, FER, FERMT3, FGA, FGF7, FGL2, FGR, FLNA, FLRT2, FN1, FNIP2, FOLR2, FOS, FOSL1, FOXC1, FOXM1, FPGS, FST, FSTL1, FXYD2, FXYD5, G6PD, GAB2, GABRA3, GABRA6, GADD45B, GAK, GALK1, GAR1, GATM, GBA1, GBGT1, GCH1, GDPD5, GEMIN4, GGH, GLIPR1, GLMP, GLRX, GM2A, GMFG, GNB1, GNB4, GNG10, GOLM2, GPN2, GPNMB, GPR137B, GPR161, GPR176, GPSM3, GRB10, GRK6, GRN, GTPBP4, GUCY1B1, GUSB, HAUS1, HAVCR1, HBZ, HCK, HEBP1, HHEX, HIF1A, HILPDA, HIP1, HM13, HMGCS1, HMOX1, HNRNPA1, HNRNPA3, HNRNPU, HOGA1, HS1BP3, HSD17B12, HSD17B7, HTATIP2, HTR2B, ICAM1, ICOS, IDI1, IFI30, IFI35, IFITM1, IFITM10, IFNAR1, IFRD1, IGSF6, IKBIP, IL17B, IL17RA, IL18, IL1B, IL1R2, IL24, IL33R, IL4R, IL6, INHBB, INKA1, INO80C, IQGAP1, JAKMIP1, JUNB, KCTD3, KDELR2, KDELR3, KIF20A, KIF22, KIFC1, KLF10, KLF13, KLHL6, KNSTRN, KPNB1, LAMP2, LAPTM5, LASP1, LCP2, LEPROTL1, LGALS3, LGMN, LHX1, LIG3, LILRB4, LIMA1, LIMD2, LITAF, LMF2, LMNB1, LOX, LPCAT1, LPCAT4, LRGUK, LRRC59, LRWD1, LTA4H, LY86, LYL1, LYN, LYST, LYVE1, MAD2L1, MADD, MAF, MAK16, MAN2A1, MAN2B1, MAP3K9, MAPRE1, MARCKS, MCAM, MCM2, MCM4, MCM6, MCRS1, MDC1, MDFIC, MED7, MELK, METRNL, METTL26, MEX3C, MFAP5, MILR1, MMP12, MMP14, MMP7, MOB3A, MPEG1, MPG, MPHOSPH10, MRTO4, MS4A6A, MSMB, MSN, MTFR1, MTPN, MX2, MYD88, MYOF, MYRF, NADK, NANS, NAP1L1, NAV1, NDFIP2, NDRG1, NECAP2, NECTIN2, NEGR1, NEO1, NHP2, NIBAN2, NINJ1, NIP7, NIPSNAP3B, NLN, NOC2L, NOP58, NPDC1, NR1I3, NR2F2, NSMCE3, NUCB2, NUCLEOLIN, NUP85, NXN, NXPH3, OGFR, OLR1, OSTF1, P2RY6, P3H1, P4HA1, PA2G4, PABPC1, PAIP1, PALB2, PARP16, PARP2, PAX8, PCDHB12, PCGF6, PCLAF, PCOLCE, PCP4, PDE3B, PDE7A, PDIA4, PDK3, PDLIM5, PDLIM7, PDPN, PEDS1, PEMT, PF4, PFN1, PGAP6, PGF, PGLYRP1, PGRMC1, PHF19, PHF20, PHF21A, PHGDH, PIEZO1, PIK3R2, PIP4K2A, PLAU, PLAUR, PLCG2, PLD2, PLD4, PLEK, PLIN2, PLK1, PLOD2, PLPP2, PLPP5, PLS3, PLXNB2, PMF1, PNP, POLR1E, POSTN, POU1F1, POU2F2, POU3F1, PPP1R12C, PPP2R1B, PRAF2, PRDM4, PRELID1, PRIM1, PRIM2, PRPF18, PRPS2, PRR13, PRR36, PRSS35, PSAT1, PSCA, PSEN1, PSPH, PTBP1, PTBP3, PTER, PTGIS, PTN, PTPN18, PTPRC, PTPRCAP, PTPRF, PTPRJ, PTPRO, PTTG1, PURB, PXDN, PYCR2, RAB31, RAB8A, RAB9A, RAC1, RAC2, RACGAP1, RAD51C, RAI14, RAN, RAP1B, RASA3, RASSF5, RBM14, RBM3, RBM47, RBPJ, RCE1, RCL1, REEP4, REG3A, RFC3, RGS10, RGS14, RGS16, RGS18, RGS3, RGS8, RHNO1, RHOA, RHOG, RIN3, RIPK1, RNASET2, RNF138, RNF25, RNF4, RNH1, RPL7, RPN1, RPS4Y2, RPS6KC1, RRBP1, RRM1, RRP1, S100A10, S100A11, S100A4, S100A6, S100A8, S100A9, SAT1, SBF1, SCAMP2, SCARB2, SCNN1G, SDC1, SDC4, SEC13, SEC23B, SEC61A1, SELL, SENP1, SEPHS1, SERP1, SERPINB9, SERPINE1, SF3A1, SFRP2, SFXN1, SGK1, SH3BGRL3, SH3BP5L, SIN3B, SIPA1, SKAP2, SKIC2, SLC12A5, SLC15A1, SLC16A12, SLC1A6, SLC22A2, SLC25A48, SLC26A8, SLC35A4, SLC39A7, SLC39A8, SLC3A2, SLC50A1, SLC52A2, SLC66A1, SLC6A17, SLC6A9, SLC71A2, SLC7A8, SLCO2A1, SLPI, SMARCB1, SMPDL3A, SMS, SNRPA, SNX2, SOAT1, SOCS3, SPC24, SPG21, SPINT2, SPP1, SPPL2B, SRC, SRPX2, SRSF9, SSBP3, SSR1, SSR2, ST3GAL4, ST8SIA1, STK10, STK17B, STK24, STX3, SUDS3, SYT17, TAF13, TAGLN2, TBC1D13, TCF19, TCN2, TEKT1, TES, TEX2, TFE3, TFPI2, TGFB1, TGFB2, TGFBI, TGM1, THOC3, TIMP1, TK1, TKT, TLCD3A, TMBIM1, TMED7, TMEM121, TMEM123, TMEM167A, TMEM229B, TMEM37, TMEM97, TMOD2, TMPO, TNC, TNF, TNFAIP6, TNFRSF11B, TNFRSF12A, TNFRSF1A, TNFSF13, TNIK, TOMM40L, TOP2A, TP53, TPM3, TPM4, TPSAB1, TRA2B, TRADD, TRAF3IP2, TRAM1, TRPV2, TSPAN2, TSPAN5, TSSC4, TTC9, TUBB, TUBB2A, TUBB2B, TUBB3, TUBB6, TWF1, TYMS, TYROBP, UBASH3B, UBE2C, UBIAD1, UBL5, VAT1, VAV1, VCAN, VCF2, VMP1, VSIR, WDPCP, WSB1, XBP1, XPO1, XPO6, YWHAZ, ZBTB34, ZFAND2A, ZFP36L2, ZMYM3

Column: Table1.XLSX-down-CAMK1G; Table1.XLSX-down-CAMK1G_1
Caption: Click here for additional data file
Genes (399): A1BG, ACAD10, ACOT13, ACSL1, ADAM19, ADGRB1, ADH4, ADH7, ADPRHL1, ADRA1B, ADRB2, ADSS1, AFF2, AK1, AKAP1, ALAS1, AMELX, ANK1, APOB, AQP8, ARFRP1, ARHGEF37, ART1, ASIC2, ASTN1, ASZ1, ATP5IF1, ATPAF2, B4GALNT1, B4GALNT4, BAZ2B, BEGAIN, BEX1, BMPR1A, BPIFB4, CACNG2, CALML4, CAMK2N1, CAP2, CAPN9, CASP9, CAV3, CBY1, CCDC126, CCR4, CCSER2, CDIP1, CDK2AP1, CDS1, CEP128, CEP78, CERKL, CHMP2B, CHRNB2, CKMT1B, CLPS, CLTB, CMBL, CNR1, COL27A1, COLQ, COQ8A, COQ9, CREBBP, CRYL1, CTNNAL1, CUX2, CUZD1, CYP11A1, CYP7A1, CYP8B1, DCAF4, DDAH2, DDT, DHRS7C, DMAC2L, DMTN, DNAAF10, DNAJA3, DRP2, DSC2, DSPP, DUSP23, DYNLL2, ECHDC2, EGR4, EHD1, EHD4, EHHADH, ELMOD1, ENSA, ENTPD6, EPDR1, EPHA5, EPHA7, EPM2AIP1, ERBB2, F8A1, FABP1, FBXW5, FEM1A, FGF18, FGF3, FGFBP1, FGFR2, FHOD3, FITM2, FLAD1, FLYWCH1, FNDC5, FOXRED1, FTCD, GABARAPL1, GABRB2, GAL, GAS1, GATA6, GATAD1, GBA2, GDF11, GNB5, GPSM1, GRB2, GRM1, GRM8, GSTA3, GTPBP1, GUCY2C, GUCY2D, GYS1, GYS2, H1-3, HAO2, HDAC11, HDAC4, HDDC3, HLF, HRH4, HS3ST2, HSPB2, HTR3B, IAPP, IGFALS, IL1A, IL2RA, IL7R, IMMT, INPPL1, INTS13, IQSEC1, ISCA1, ITGB1BP2, ITIH4, ITPKB, JPH2, KCNE2, KCNG2, KCNJ11, KCNJ12, KCNK2, KCNK3, KCNK4, KDM2A, KIF3C, KIT, KLHL31, KRT19, KRTDAP, KY, LAD1, LAMA2, LCAT, LDHD, LHCGR, LMTK1, LNX1, LRFN2, LRRC14B, LRRC4B, LSAMP, LY6G6C, LYRM9, MACROD1, MAK, MAPK8IP2, MAPRE3, MAPT, MASP1, MAVS, MBP, MCAT, MCCC1, MCRIP2, MDH1, MFN1, MFRP, MICALL1, MICU2, MIGA1, MIMS1, MIMS2, MINDY2, MMACHC, MORC2, MPC1, MPP4, MRM2, MRPL1, MRPL44, MRPS11, MRPS26, MTFP1, MTRF1L, MYBPC3, MYF6, MYH13, MYH2, MYH6, MYH7, MYZAP, NALCN, NDUFB8, NDUFS1, NDUFV3, NEFH, NEU3, NEUROD2, NICN1, NIFK, NIPSNAP2, NME4, NPPB, NPRL3, NPTXR, NQO2, NR2F6, NRAP, NUDT8, NUP58, OCLN, OLIG1, P4HA2, PADI2, PAFAH1B1, PALMD, PAMR1, PANK2, PANK4, PCCA, PCMT1, PDC, PDK2, PDP1, PDP2, PERP, PEX10, PFKM, PGAM2, PGAP4, PGRMC2, PIP, PITPNB, PITX3, PKNOX2, PLPP7, PLPPR3, PNKD, PNMT, POU2F3, PPARD, PPCDC, PPM1K, PPP1R3C, PPP2R3A, PRKAB2, PRKCE, PRPF3, PTDSS2, PTGDS, PTH2R, PTPN3, PVALB, PXYLP1, RAB3A, RAB40C, RABGAP1, RAD52, RALGAPA1, RASD2, RASL10B, RBFOX3, RBM7, RCAN2, RD3L, RIMBP2, RNMT, ROBO1, ROBO2, RPL37A, RPRM, RREB1, RRP1B, RSPH1, RTL8B, RXYLT1, RYR1, S100A1, SCN4B, SCN7A, SCN9A, SCNM1, SCTR, SERPINA11, SERPINA6, SERPINH1, SGCA, SH3BP4, SHROOM1, SIRT3, SLC13A4, SLC18A1, SLC18A3, SLC23A3, SLC24A1, SLC25A20, SLC25A27, SLC25A29, SLC2A4, SLC38A3, SLC41A3, SLC45A3, SLC4A4, SLC5A5, SLC6A15, SMARCC2, SMIM5, SNCB, SORD, SOST, SPARCL1, SPINK8, SRL, SSPN, ST3GAL3, STUB1, STXBP5, SULT1E1, SV2A, SYNJ2, SYNJ2BP, SYP, TAMALIN, TANGO2, TBX3, THRSP, TIMM44, TLX3, TM7SF2, TMED4, TMEM179, TMEM38A, TMEM45B, TMEM59L, TMEM70, TMEM71, TMLHE, TMOD1, TRDN, TRIM72, TRIM9, TRMU, TRPM3, TTL, TTN, TTR, TUBA8, TWF2, U2AF1L4, UBAC1, UBE2B, UBE2D1, UBL4A, ULK1, UNC13C, USP2, USP21, USP32, VAMP2, VASH2, VEPH1, VIPR2, VSNL1, WDR17, WDR59, WIPF3, WNK2, ZFAND4, ZFPM1, ZP3
